Paper: PMC12033297
Source: Rummagene, which extracts columns of genes from supplementary tables. Genes are given as human symbols even where the study used another organism, and not in the table's order.

Column: 41419_2025_Article_7615.nxml-Table_1-Gene
Genes (5): BCL2A1 CLDN5 MMP1 PI3 WFDC3

Column: 41419_2025_7615_MOESM2_ESM.pdf-0-SLAMF8
Genes (12): ABI3BP CCL20 CGB8 CYP4F11 F2RL3 GPR87 H4C14 MYO7B PCDHB7 PTPN22 RTBDN TRIM29

Column: 41419_2025_7615_MOESM2_ESM.pdf-1-Symbol
Genes (19): BCL2A1 CDYL2 CLDN5 COL20A1 COMMD3-BMI1 CPEB1 CSMD3 EDN2 HMSD KCNK6 MAT1A MMP1 PCDHGB3 PI3 PKHD1 SERPINB2 SGCZ TP53TG3D ZNF177

Column: 41419_2025_7615_MOESM2_ESM.pdf-2-SFTPB
Genes (10): CCR10 CXCL1 CXCL3 HOXB4 LRTOMT PCDHB4 RELN TMEM45A TREM1 ZNF836

Column: 41419_2025_7615_MOESM2_ESM.pdf-3-TSTD3
Genes (48): ADAMTS13 ADTRP ALOXE3 AOC3 AZGP1 CALCRL CFAP251 COL17A1 CSF2 CT83 DHRS2 GNAL GRB14 GRID1 GSG1 HLA-DPA1 IL13RA2 ISM1 JAK3 KIAA0319 LDOC1 LRRC24 LY6G5C MEI1 MKKS MYO16 NCKAP1L OAS2 PCDHB16 PCDHB8 PCDHGC5 PCSK4 PKDREJ PODXL2 PTGS2 PTPRR RNF43 SCGB2B2 SCN5A SERPINB5 SLC12A5 SLC16A12 SPANXD SPNS2 SYTL2 TMEM45B TPTEP2-CSNK1E TUBAL3

Column: 41419_2025_7615_MOESM2_ESM.pdf-4-BRME1
Genes (48): ANKLE1 B3GNT4 C1orf116 C3 C6orf141 CFAP58 CFAP70 CHURC1-FNTB COL8A1 CXCL2 CYP3A5 DCHS1 DCT DNAH3 EDN1 GCSAM GSTM1 IL1B KCNK3 KCNMA1 KRTAP2-3 MAP3K7CL MAP7 MAPK11 MEGF6 NFKBIZ NUDT7 NUTM2G P2RY11 PAX8 PCDHB10 PCDHB13 PDGFB PEX39 PMEL PRR22 PRRG4 PRSS3 RNF39 RTL9 SERPING1 SHC3 SPANXA2 ST6GALNAC5 TESPA1 TSPAN7 ZGLP1 ZNF165

Column: 41419_2025_7615_MOESM2_ESM.pdf-5-PRICKLE4
Genes (49): ADAMTS1 ADAMTS6 ADM5 AOC2 APCDD1L ARG2 ARHGAP24 BORCS8-MEF2B C17orf113 CFAP20DC COQ5 CORO2B CTXN1 DNAJC12 EIF3CL EMILIN1 EML1 FAM24B FAM86B1 FBXL2 GFAP H1-2 HOXC8 IFI27L2 LNP1 LNX1 LURAP1L MAP1A MAST4 MCF2L2 MEF2B MYH15 PAEP PCDHB14 PCDHB15 PCDHB2 PDE2A PLEKHB1 PPP1R3E PROS1 PRR29 PSPN SLC27A3 SMIM14 SRPX2 STK32A UNC5CL VAV1 ZCWPW1

Column: 41419_2025_7615_MOESM2_ESM.pdf-6-ARMC5
Genes (49): ACSM3 AKR1C3 AMH APLP1 ASIC3 ATP6V1E2 C12orf76 CALHM5 CCDC69 CFAP410 CLDN15 CNBD2 CTF1 DNAJB2 DUSP19 FAM53A FGFBP1 GPR39 HSD11B1L ICAM2 IFFO1 IL11RA KDM4D KLF7 LTBP2 MAPK8IP2 MLLT11 NUTM2A ODAD3 PCDHB11 PCDHB9 PER3 PHF7 PKIB PLEK2 PRRT3 RFXAP SCN2A SYT17 TBXAS1 TMEM225B TMEM276 TNFAIP3 TRANK1 VSIG10L WDR25 ZDHHC23 ZFP41 ZNF503

Column: 41419_2025_7615_MOESM2_ESM.pdf-7-KIFC2
Genes (49): ABCC9 ABLIM3 ADAT3 AKR1C2 ANGEL1 ASPSCR1 C11orf71 CASP1 CPED1 CPT1B DCLK2 DHX58 DOCK4 EDNRA EIF4ENIF1 FGF1 FGF5 FRAT1 ID4 MAGI2 MRPL40 MTSS1 MYD88 NFKBIL1 NPDC1 NRP2 NUTM2D OGFOD2 PARP16 PCDH1 PLXDC2 PRR36 PRRT1 RAPGEF4 SEMA3A SH2D3A SLC24A1 SOD3 SPTLC3 SULT1C2 SYT1 TCTA TMEM86A WNK4 ZBTB20 ZC2HC1C ZNF497 ZNF501 ZNF517

Column: 41419_2025_7615_MOESM2_ESM.pdf-8-ARSG
Genes (49): ACAD10 ACOT1 ADRB2 AMOT BAHCC1 BIRC3 C8orf82 CLDN1 DNAH10 EMILIN2 FAAP24 FAM156A FAM222A FGFBP3 FMC1 FZD8 GPR132 GPX3 H4C8 IFI27L1 KANSL1L KIF9 LDB2 LRRC27 MIMS2 MYO7A NAB1 NR2C2AP NUTM2E OASL PGPEP1 PITPNC1 PLEKHG5 POLR2J3 PTPRN2 QRICH2 SEMA3E SLC35A5 SMDT1 SYNJ2BP-COX16 TCP11L2 TGFB1I1 TMEM71 TNFRSF8 TP53INP2 ZNF320 ZNF358 ZNF385B ZNF558

Column: 41419_2025_7615_MOESM2_ESM.pdf-9-RSPH3
Genes (49): ACTA2 ADAM8 AKAP6 APH1B BMAL2 CARD6 CCDC24 CCL28 CDPF1 DENND3 DMAC1 DNAH1 DXO FRMD3 GCLC GLIPR1 GPAT2 GSTZ1 HDAC5 ITGBL1 JRK KAZALD1 KYNU MAML3 MISP MMP19 MYOM3 PARD3B PIGV PKIA POLR2J3 PTCD1 PTPN18 PTPN6 QPCT RABL2B RASA4B SDSL SH2B1 SLC25A42 STEAP1 STK11IP TCN2 TEF TEN1 TMEM144 TMEM14A VEGFC YJU2

Column: 41419_2025_7615_MOESM2_ESM.pdf-10-SLC46A1
Genes (49): ALKBH4 ARLN ARSA B4GALT6 C21orf58 CA11 CASD1 CHKB CLBA1 CMC4 DAW1 DFFB FBXO43 FBXW4 FRAS1 GATAD1 GATD3 GPR153 HOXB9 IFIT3 IL7 IRAK2 ITGA7 KHDC1 MAN2C1 MAST1 MVP PDGFA PEX26 PGLS PMEPA1 PRR16 PSEN1 SATB1 SELENOO SLC39A3 SOBP SPOCD1 TCTN1 TRIM41 ULK4 VARS2 VGLL4 WWOX ZBED8 ZBTB1 ZNF219 ZNHIT1 ZSCAN21

Column: 41419_2025_7615_MOESM2_ESM.pdf-11-SERTAD4
Genes (48): ADGRA2 ALMS1 ARID5B B4GALNT1 BCKDHA BTBD8 CALML4 CCDC66 CEP70 CHD7 CHD9 CKAP2 CMIP DDI2 DNAH14 DNAJB11 ENAH FANCA GATA2 GK5 IL7R LEMD3 MATN3 MBNL2 MNMIP1 NBPF14 NEURL1B NUP107 PDE7A PRKAB2 RASSF2 RND3 RUMY4 SAXO6 SKP2 TCF7L1 TENT5B TOR1AIP1 TRIM24 USP8 ZBED6 ZEB2 ZFC3H1 ZMYM4 ZNF225 ZNF296 ZNF613 ZNF845

Column: 41419_2025_7615_MOESM2_ESM.pdf-12-MAGEA2B
Genes (47): ARHGAP40 ARMC8 CDC42BPA CLCN2 CPSF3 CXorf38 DBNDD1 DEF8 DLG1 EVI2B FAM241B FRS2 FUT1 GATA3 GPLD1 GPRC5C IGSF8 KMT5C LRP8 MAPK8IP1 MED12L NACC2 NBPF11 NEK7 NMD3 NR1H3 PIMREG PLOD2 RB1CC1 RNF207 SFT2D2 SIPA1L2 SLC39A10 SMAD6 TADA1 TAF1B TARS3 TIAM2 TICAM2 TMEFF1 TTC27 TUBB3 VDR VPS54 ZBTB46 ZNF182 ZNF251

Column: 41419_2025_7615_MOESM2_ESM.pdf-13-CABLES2
Genes (49): ARHGAP11A B3GALNT1 CCDC28B CHD1 CHST2 CREG1 CYP1B1 DEPDC1 DNAJB4 ENOX1 EPAS1 FAM156B FLVCR1 FREM2 HDIP1 IL12A IQCC MARCKSL1 MFAP3L MPHOSPH10 MTARC1 NBPF9 PACSIN3 PARD6G PCBP3 PI15 PLCH1 PLEKHG1 PTGFRN RASSF3 RLF RNF122 SARDH SCCPDH SELENBP1 SEMA6C SORBS1 SOX13 SPIRE2 SRGAP2C ST3GAL5 STRN3 SUSD3 TBC1D30 TINAGL1 WNT10B XPR1 ZNF513 ZNF850

Column: 41419_2025_7615_MOESM2_ESM.pdf-14-RASA2
Genes (49): ADAMTS7 ANGPTL2 ANOS1 ARHGAP9 BBC3 BICC1 CPQ CREB5 DENND1B F13A1 FAM174B FBLIM1 FIBCD1 FKBP11 FN3K G2E3 GNAO1 GXYLT1 H4C15 IDH2 KCNN4 KCNQ4 LHX4 LPL MAGEE1 MAMDC2 MAP6D1 MARK4 OPLAH PCCA PIK3CA PITPNM3 POMT1 PPFIA4 ROR1 SDR16C5 SFXN2 SLC25A22 SLC35F3 TMEM150C TMOD2 TOX TRAF5 TSPAN33 ZNF232 ZNF239 ZNF254 ZNF468 ZNF649

Column: 41419_2025_7615_MOESM2_ESM.pdf-15-PPP1R3D
Genes (49): ALDH5A1 ARHGEF6 ARID4B ASPM ASS1 ATR BEX2 BLZF1 BMP8B BSCL2 CNTN1 COLGALT2 DNAJC6 DYNC1I1 GDAP1 GPR75 IFITM2 IGFBP2 KCNIP3 KIF14 KLHL4 LIFR LRP2 LRP4 NANOS1 NNMT NOTCH2NLB NOTCH2NLC OTULINL PALM PARD6B PUSL1 RUMY3 S100A4 SH2D2A SH3PXD2B SMIM10 SNAI1 SUCO SYNM THUMPD2 TLR4 TMEM108 UCP2 VASH2 VIPR1 VWA1 ZNF124 ZNF547

Column: 41419_2025_7615_MOESM2_ESM.pdf-16-PPP1R12B
Genes (48): AARD ADORA1 AQP1 ARHGAP11B CDK5R1 CEP350 CLCN5 CLIC3 CNTF COL7A1 CPE DRC8 ENPP2 ERO1B ESRP2 ESYT3 HECW2 HES1 HIP1 HOOK1 HPCAL4 HR HSBP1L1 IL16 JPH2 MICALL2 MRAS NOSTRIN NPTXR PARM1 PCDH20 PDP2 PPFIBP2 PRICKLE1 PXYLP1 RAB3A RAB6B RGPD5 S100A3 SDC2 SDK1 SEC14L6 SETBP1 SH3TC1 SIX2 TFAP2C TMC8 ZNF92

Column: 41419_2025_7615_MOESM2_ESM.pdf-17-EML5
Genes (49): AGMAT APOC1 CNIH3 COL9A3 CORO1A CREB3L1 CRISPLD2 CSPG4 DAAM2 DYSF EFNB3 EPHB3 FGFR3 FOXD2 FOXF2 GSDMB HELB HTRA3 IER5L ILDR2 KLRC2 LIMD2 LOXL4 MAFA MATN2 MGAT5B MOB3B MUC15 NEDD9 NPIPB12 OR2M4 OSR1 PNPLA3 PRR5 PTK7 RALGPS2 RHOU RHOV SELENOM SEMA6A SIGIRR SLC19A3 SLC43A2 SYT13 TCEA3 TP73 TSPAN2 VPS35L WASF3

Column: 41419_2025_7615_MOESM2_ESM.pdf-18-FAM83H
Genes (49): ADAMTS15 ADAMTSL1 ADGRG2 ADM AR ATP10A ATP6V1C2 BDKRB2 BTG2 C10orf90 CALHM3 CD82 CDH3 CDK15 EAF2 ECM1 EFEMP1 ELMO1 FHDC1 GABRE GAL3ST1 GRHL1 GYG2 HAS2 KCNN3 KCNS3 KLRK1 LYL1 MFNG NOS3 NRARP P2RY6 PCED1B PDGFRB PGCKA1 PTGES PTPRH RASGRF1 SCG2 SHISAL1 SLCO4C1 STON1 TDRP TENT5C UCN2 VASN WIPF3 ZNF283 ZNF365

Column: 41419_2025_7615_MOESM2_ESM.pdf-19-SDR42E1
Genes (49): ABCA8 ABI3 ADAP2 AGR2 ARHGAP30 ATP8A2 BEND4 BST2 CA9 CAPS2 CEMIP CFAP45 CFP CMYA5 CPT1C CTTNBP2 DENND2A DLX2 DMBX1 DNAH6 DUSP9 EPHA4 FAM133A GGT5 HMGN5 HNF4G KAZN KRT86 L1CAM LYNX1 LZTS1 NELL2 NOTCH3 NPY1R PADI1 PAK6 PHLDA3 PLCH2 PLD1 PSTPIP2 RAB37 RGS7 S100P SEMA6D SERPINF1 SLC27A2 SLC47A2 STRA6 TRPV2

Column: 41419_2025_7615_MOESM2_ESM.pdf-20-ANKRD2
Genes (49): ADAMTSL4 AFAP1L2 ALDH1A3 ALPK2 ANXA8 BIVM-ERCC5 BMP5 CD226 CDH11 CLDN7 ECSCR EHD3 FBN2 FBXO6 FMN2 IGFN1 INAVA IQGAP2 KISS1 LARGE1 LARGE2 LPAR1 MPZL2 NCALD NLRP3 OLFML3 PADI3 PAPPA PBX1 PCDHGA12 PDZK1 PLCB2 POTEI PSCA RCAN2 RIPOR3 RYR2 SAA1 SHH SLCO2A1 SLITRK4 ST6GAL1 TCF4 TENM3 THSD7B TRIM59 TRPM6 USP2 ZNF569

Column: 41419_2025_7615_MOESM2_ESM.pdf-21-CDH5
Genes (35): ABLIM2 ADAMTS12 ANXA8L1 ASRGL1 AVPR2 CATSPERT CHST9 CLEC11A COL4A5 COL4A6 COXFA4L3 FMOD GRIK4 IFNAR2-IL10RB KCNJ12 KCTD4 LDLRAD4 MAGEA1 MAGEB1 NAP1L2 PADI4 PPP1R14C PRKCQ PSTPIP1 PTGS1 RASGEF1A RIMBP3B SEPTIN3 SHISA2 SMIM31 SPN UNC5D ZG16B ZNF28 ZNF709

Column: 41419_2025_7615_MOESM2_ESM.pdf-22-Gene
Genes (6): ACTB BCL2A1 CLDN5 MMP1 PI3 WFDC3
